Paper: PMC6667637
Gene lists read by software from the paper's tables and supplementary files (Rummagene). Names were converted to human gene symbols, whatever the organism studied; row order is not kept.

Column: Table_1.XLSX-Sheet1-Supplementary_Table_1_List_of_genes_included_in_the_targeted_sequencing_panel
Caption: cancer genes are also covered, and the recurrently mutated lncRNA genes MALAT1 and NEAT1 (**Supplementary Table 1**)  Click here for additional data file
Genes (30): SETD2, MAP2K4, KRAS, ARID1A, TBX3, NRAS, NCOR1, ERBB3, ATM, AKT1, PTEN, RUNX1, GATA3, CBFB, FOXA1, EGFR, FBXW7, PTPRD, HRAS, ARID1B, PIK3R1, PIK3CA, ERBB2, KMT2C, MAP3K1, CDH1, RB1, NF1, TP53, CTCF
